Paper: PMC11575226
Gene lists read by software from the paper's tables and supplementary files (Rummagene). Names were converted to human gene symbols, whatever the organism studied; row order is not kept.

Column: 12920_2024_2048_MOESM1_ESM.xlsx-ST1-Unnamed_1
Genes (8): OR8D1, OR8G5, CST9, OR8B2, CST3, OR10D3, OR8D2, OR8B3

Column: 12920_2024_2048_MOESM1_ESM.xlsx-ST1-Unnamed_8
Genes (9): OR8B2, OR8B3, OR8D1, CST3, FNDC3A, OR8D2, CST9, OR8G5, OR10D3

Column: 12920_2024_2048_MOESM1_ESM.xlsx-ST2-Supplementary_Table_2_eQTL_significant_gene; 12920_2024_2048_MOESM1_ESM.xlsx-ST2-Unnamed_1
Genes (10): VWA5A, NRGN, CSTL1, CST9, CD93, NAPB, CST1, CST3, GZF1, OR8G5

Column: 12920_2024_2048_MOESM1_ESM.xlsx-ST2-Unnamed_8
Genes (11): CST3, OR8G5, VWA5A, NAPB, CST9, CD93, NRGN, CST1, FNDC3A, GZF1, CSTL1

Column: 12920_2024_2048_MOESM1_ESM.xlsx-ST3-Supplementary_Table_3_chromatin_interaction_significant_gene
Genes (67): GZF1, ZNF202, TMEM225, LRRC53, OR6X1, HEPACAM, PATE2, CST11, SCN3B, ROBO4, OR8A1, FYRD1, SIRAL1, VWA5A, STT3A, GGTLC1, VSX1, DDX25, PANX3, OR10S1, NEGR1, EI24, OR10G9, FPGT, HEPN1, APMAP, CST9L, ZRANB2, CSTL1, OR10G7, OR8D4, OR10D3, OR10G8, OR8D1, ENTPD6, MSANTD2, PATE4, RPUSD4, THBD, OR6T1, NKX2-4, SSTR4, LHX8, ROBO3, OR10G4, OR8B8, PATE1, OR4D5, FPGT-TNNI3K, NXT1, FOXA2, LRRIQ3, TNNI3K, ACRV1, OR6M1, TYW3, PATE3, CDON, OR8B12, CRYZ, OR8G5, PUS3, OR10G6, CCDC15, FEZ1, KIRREL3, NAPB

Column: 12920_2024_2048_MOESM1_ESM.xlsx-ST3-Unnamed_1
Genes (71): CST11, OR4D5, OR8B3, ZNF202, OR6M1, HEPN1, TYW3, STT3A, OR10S1, ROBO3, RPUSD4, FYRD1, NKX2-4, OR10G7, OR6T1, OR10G8, NAPB, TNNI3K, OR8D4, OR8B8, OR8B12, ACRV1, GGTLC1, TMEM225, EI24, PATE4, PANX3, FOXA2, DDX25, MSANTD2, PATE1, SSTR4, LRRIQ3, OR6X1, GZF1, LHX8, OR8D2, OR10G9, OR8B4, PUS3, CRYZ, PATE2, FPGT, FPGT-TNNI3K, OR10G4, OR10G6, CSTL1, OR8G5, ZRANB2, ROBO4, SCN3B, LRRC53, FEZ1, OR8B2, ENTPD6, CCDC15, APMAP, OR10D3, HEPACAM, THBD, NEGR1, PATE3, KIRREL3, OR8D1, VSX1, OR8A1, SIRAL1, VWA5A, CDON, CST9L, NXT1

Column: 12920_2024_2048_MOESM1_ESM.xlsx-ST3-Unnamed_8
Genes (72): OR6T1, EI24, NKX2-4, CST9L, CSTL1, PATE3, OR10S1, VWA5A, SIRAL1, ROBO4, OR10G4, CRYZ, OR10D3, OR6X1, THBD, PUS3, OR8D4, HEPN1, SCN3B, OR8B12, LRRIQ3, ACRV1, FYRD1, OR8B4, PANX3, ENTPD6, OR6M1, SSTR4, KIRREL3, OR10G6, NXT1, STT3A, OR10G7, OR10G9, OR8A1, PATE4, TYW3, ZRANB2, OR8D1, OR8D2, RPUSD4, OR8B8, CST11, MSANTD2, OR4D5, FOXA2, NEGR1, FEZ1, LRRC53, DDX25, HEPACAM, GGTLC1, PATE2, ROBO3, TNNI3K, FNDC3A, PATE1, FPGT-TNNI3K, CCDC15, CDON, ZNF202, OR8G5, VSX1, TMEM225, NAPB, OR10G8, FPGT, GZF1, APMAP, LHX8, OR8B2, OR8B3

Column: 12920_2024_2048_MOESM1_ESM.xlsx-ST4-Supplementary_Table_4_summary_of_significant_genes
Genes (76): OR6X1, VWA5A, GZF1, SCN3B, OR4D5, VSX1, FPGT, STT3A, TMEM225, ACRV1, OR10G6, OR8D4, ZNF202, THBD, NXT1, OR8B8, OR8D2, ROBO3, OR8D1, SSTR4, TNNI3K, HEPACAM, ENTPD6, OR10D3, FEZ1, PATE4, NKX2-4, LHX8, CST9, RPUSD4, OR10G4, OR8G5, GGTLC1, HEPN1, NEGR1, CST3, TYW3, PATE3, PATE1, OR8B4, CRYZ, CST9L, CSTL1, ZRANB2, CD93, OR8B2, OR10G7, OR10G9, OR8A1, FOXA2, MSANTD2, LRRC53, NAPB, OR10S1, PANX3, PUS3, FPGT-TNNI3K, SIRAL1, OR8B3, CST1, CST11, CDON, PATE2, NRGN, OR6M1, OR6T1, OR10G8, CCDC15, ROBO4, EI24, DDX25, FYRD1, KIRREL3, APMAP, OR8B12, LRRIQ3
